Source: Rummagene, which extracts columns of genes from supplementary tables. Genes are given as human symbols even where the study used another organism, and not in the table's order.

Genes (107): MRPL3 ABCC9 TNNT2 CACNB2 SCN4B TTN NRAS NOS1AP NEBL TCAP ANKRD1 PLN BAG3 HCN4 LAMA4 MYH6 RAF1 KCNJ8 PSEN1 FHL1 MYH7 TGFB3 DMPK RBM20 CALM1 SNTA1 AKAP9 MYL2 ACTN2 CAV3 EYA4 SLMAP MYPN MYL3 SDHA DSP GLA KRAS KCNE2 DSG2 TNNC1 CASQ2 MYOZ2 GAA MYBPC3 BRAF PDLIM3 KCND3 CACNA1C DMD PKP2 FKTN TMPO ANK2 NF1 RYR2 JUP KCNJ2 CACNA2D1 LAMP2 DES CBL SCN3B KCNE1 SCO2 FHL2 VCL PTPN11 ILK DTNA TMEM43 SCN1B JPH2 FXN TRPM4 SLC25A3 SHOC2 RANGRF LMNA CRYAB MAP2K2 MAP2K1 TNNI3 CALR3 KCNE5 KCNH2 TPM1 TRDN LDB3 EMD NEXN DSC2 MYOM1 KCNQ1 SCN5A GPD1L MYLK2 PSEN2 KCNJ5 KCNE3 SOS1 PRKAG2 SGCD ACTC1 CSRP3 HRAS SPRED1
Column: Table_1.DOCX-0-TargetID
Caption: Enrichment System (Agilent, Waldbronn, Germany) with an Illumina MiSeq instrument (for gene list, see **Supplementary Table 1**)  Click here for additional data file

Genes (171): PKD1L1 CACNA1C LAMP2 SPRED1 FHOD3 MIB1 SYNPO2L SCN10A MYL3 RRAS SDHA SCNN1G KCNE5 PRDM16 TTN LZTR1 ABCC9 CASQ2 GATA6 DMPK DMD FKRP KCNJ5 NEBL MYOT TNNT2 KCNE2 CACNB2 PLEC ANKRD1 CALM1 FXN KCNJ2 SCN1B TGFB3 PLN GATAD1 SHOC2 MYBPC3 TBX20 MYOF NKX2-5 CALR3 MAP2K2 MYLK2 BAG3 SYNM LAMA4 FLNC NEXN DSP HAND1 MRAS CSRP3 CACNA2D1 HFE CALM2 NF1 SNTA1 EMD LDB3 ACVR2B GPD1L AGK PPP1CB TMEM43 TPM1 MYBPHL EYA4 GJA5 DTNA TMPO NKX2-6 LRRC10 CRPPA KCNE1 TECRL ACADVL LEFTY2 TBX5 LMOD3 TNNC1 SCN2B PDLIM3 DSC2 SLMAP CAV3 CDH2 CALM3 PLEKHM2 SPEG GATA4 RANGRF FKTN KCNH2 MYL2 DNAAF1 PTPN11 ZIC3 CRYAB GAA FHL1 MYH7 GLA ILK ANK2 DNAAF3 HCN4 TRDN RIT1 SCN3B SCN5A PPA2 TTR GDF1 CMYA5 CRELD1 ANO5 MMP21 RYR2 KCND3 MAP2K1 KCNJ8 SYNE1 KCNQ1 ACTA1 ALPK3 PKP2 TRPM4 DSG2 LMNA NUP155 GATA5 MYOZ2 FLNA BRAF SOS2 ACTC1 RBM20 JPH2 HRAS NPPA FHL2 VCL SOS1 DYSF DES SGCD RAF1 KCNE3 MYPN KRAS ACTN2 CTNNA3 MYL4 NRAS MYH6 TNNI3K SALL4 SCN4B CBL PSEN1 DPP6 KCNA5 PRKAG2 TCAP MYOM1 JUP AKAP9 TNNI3 PSEN2
Column: Table_1.DOCX-1-TargetID
Caption: Enrichment System (Agilent, Waldbronn, Germany) with an Illumina MiSeq instrument (for gene list, see **Supplementary Table 1**)  Click here for additional data file

Paper: PMC8137911
